Paper: PMC8520256
Source: Rummagene, which extracts columns of genes from supplementary tables. Genes are given as human symbols even where the study used another organism, and not in the table's order.

Column: 12943_2021_1437_MOESM3_ESM.xlsx-S3_DDX3X-R475C_U2392_DEGs-Supplementary_Table_3_A_list_of_DEGs_in_DDX3X-R475C_mutant_vs_wild-type_U2932_cells
Caption: in NHL subtypes (Fig. 1A). DLBCL patients with DDX3X mutations (14 cases out of **2**)  Additional file 3: Supplementary Table 2. A list of mutated genes that co-existed in DLBCL patients with DDX3X mutations. Supplementary Table 3. A list of DEGs in DDX3X-R475C mutant vs wild-type U2932 cells. Supplementary Table 4. A list of DEGs in DDX3X-depleted vs control HuT78 cells. Supplementary Table 5. A list of DEGs in DDX3X-depleted vs control SNK1 cells. Supplementary Table 6. Top 10 biological pathways based on DAVID and IPA
Genes (429): HK1 PCDH9 FN1 CTSB MVB12B FGF9 KIF1B PARP6 BEND4 TARS3 TUBB6 KLHDC7B CPTP MAN2A2 IL2RA LONRF2 SOX8 ZNF185 ETV4 RHOBTB2 RECK NAV1 ZFP82 B3GALNT1 ZNF362 ARID3A FAM171B CARD6 H6PD SMAD9 KIAA2013 AASS PEG10 LGALS1 F13A1 TREML2 ATN1 PCLO SHTN1 S100A11 CABLES1 CR2 TMCC3 TRIM36 RPL22L1 NECAB1 PLXNC1 MTOR S1PR1 KCNK10 RHOC IL27RA LRFN4 TLE2 NOTCH2 KCNA3 ZNF354B STXBP1 ZNF785 PTK7 SIGLEC10 ZNRF1 AGAP3 PDE3B SIX1 KDM5B HEPACAM2 DAB2IP BHLHA15 VWDE ALDH1A1 PHACTR1 FAM78A SYT13 PYCR1 MFN2 PLEKHG1 PCGF2 NIBAN3 NCK2 MCAM PHF13 SNX9 TUBB2B PLXNA2 IRX5 RIMKLB MEGF11 ACSS1 GSN RASSF6 CREB3L1 CMTM7 LBH PERP ICMT SRM QSOX1 DFFB CEP104 TNFRSF21 ADAP1 DUSP5 NSMF POMGNT2 JAML FOXC1 P3H3 NLGN4X LIN7A SVIL TRPV2 BMP8B BEX4 SNCAIP SORBS3 SLCO3A1 PRKCZ ACTN1 NLRC3 RAPGEF2 TIE1 CHI3L2 ARID3B ITGA4 TYRO3 CELF2 ZNF391 SLC25A43 HPCAL1 AHNAK MMD RCSD1 CD1D HIPK2 RNF208 SUSD1 CHST12 CNN3 CD70 XK MOCOS CYRIA RRAGD RPL22 KCNK12 MIER2 ATP8B2 PLXND1 AURKAIP1 RUNX2 ESPN MPEG1 NDST1 TXNIP DNMT3A TBX21 SIX3 TPRG1L ELOVL4 ZNF358 MYL11 SIX4 PDE4A CYBRD1 TTYH3 FAM221A IFITM1 RND2 COBLL1 CLEC17A LRRN3 PLEKHA1 ENAH PARVG NR4A3 CBARP EXOC6B NRG4 DLG2 CD151 DFFA PSTPIP2 PPP1R26 PLEKHM2 KIF21B BCORL1 ASZ1 KLF3 ZNF585B PGCKA1 PLXNB1 TNFAIP2 NMRAL1 OGDHL PIP4K2A TTC28 TCAF1 CTSH MLKL CXCL16 ACSS2 GPR153 CDK2AP1 AZGP1 PTPRF SH3BP5 FGFR1 TIGIT GPR18 GPM6B ZNF628 NLRP7 CD44 CRYBG3 SCAMP5 BCAR3 SDK1 ZNF331 FOXO3B SNX22 CTNNA2 RIMS2 KLF15 SIK1 PAX6 BCR MBOAT2 TNFRSF8 PRKD1 STAT5A BHLHE41 OTX1 ABCB1 KDM7A SLC35G2 TBC1D9 MIXL1 OCRL AEBP1 CD1C ZMYND11 MOV10 KLHL21 ESRRG LRP4 MLF1 NME4 TLR7 PLD4 IFITM2 DRAM1 SERPINB6 EVL ZAP70 SSTR2 JAG1 CTNND2 MYO1B TMEM200A RAB3B SLITRK5 IZUMO4 PLEKHO1 CEP170B SLC16A14 KBTBD12 DCTD ETV6 DBN1 CHAC1 H1-2 ALDH7A1 ZNF844 KHDRBS3 JDP2 JPH1 PPFIBP1 FCGR2B DPYD H1-0 RXRA SIDT1 LGALS3BP CLIP2 KIAA0513 DEGS2 CD24 PARVB BCAS1 SMPD3 ZNF512B NRSN2 UNC13D SCARB2 MYADML2 SPTB ASIC1 LRG1 EPB41L2 NAP1L5 SNX20 DOCK6 LGR4 RTL8C AGMAT TOR4A SH2D2A ZBTB42 UBE2J2 CHST2 FOXP2 RASAL3 BMP7 MEOX2 SSU72 SIGLEC6 TMEM98 SLC17A9 SPIRE2 PMP22 RASL10B CCL4L2 ZNF286A RPRM LAT2 SCCPDH AICDA TRABD2A CPM PIK3CD ARHGEF10L ARHGAP31 FAM50B VPS13D DYNC1I1 GATA4 CAMSAP3 WNT5A EMILIN2 GAA TRPC4 SATB2 NBPF14 NHERF2 HES6 ZMIZ1 ANK2 IL17RB H2AC25 TNNI1 SKI ZNF107 JUP RAB34 ZBED3 DGAT2 TNFSF8 MDK TNFRSF1B PHLDB2 TMEM178B AIG1 PGD NCKAP5 OLFML2A PLCB1 ZNF91 ZNF555 SERPINA9 GBP4 VANGL1 TTC39C ANKS1B KCNK6 ID4 BIN2 BMI1 DENND3 IGFBP4 HEMGN DVL1 NOC2L LZIC SLC25A27 ZYX ZNF85 KLF11 TFEC KCTD15 NOTUM CCDC102A ZNF93 HMCN1 ZBTB32 ZNF71 LPP ZNF426 CPXM1 SASH3 SLAMF1 EHHADH CACNA2D3 ENC1 CTXN3 HIC1 FOLR2 MX1 UBASH3B CDKN2B APOBEC3C ATF7IP2 CRIP2 LZTS1 CCND1 FAM43A SMIM14 HMOX1 SERPINH1 NRROS DAZL BST2 ITGB2 USP2 ADGRG5 POMC NR3C2 LIMD1 CAB39L

Column: 12943_2021_1437_MOESM3_ESM.xlsx-S4_HuT78_DEGs-Supplementary_Table_4_A_list_of_DEGs_in_DDX3X-depleted_vs_control_HuT78_cells
Genes (959): HSPA6 ASB16 KLHL2 RCOR2 IL18R1 CDC14A TMEM26 UNCX CCDC180 TMEM86A EPHA10 VILL TMEM255B PPARA ANK3 PLEKHH3 BRDT GGN RGS8 PPIL6 ST3GAL3 MC1R GPR157 SVEP1 DHPS KDM6B SPICE1 HRK KCNJ14 ADGRL3 SMIM5 BEND6 FGL2 RHOU RHBDD2 HOXD1 ZNF853 CXCL10 PLXND1 NXPH4 SCD FCGRT AIG1 SLC43A1 CENPF CEP290 KRCC1 TRMT1 LAT OPRL1 NPIPB5 RHOQ SCLY PLEK KLRC4 ZNF572 UBAP1L DHRS7 KIAA1958 PRPH HEG1 DDX3X ZBTB47 PELI2 APEX1 AGAP5 CA6 DBN1 ERMN SORBS3 FOSB FAM221A SLCO4C1 RNF152 EPHA4 TRIB3 TTLL1 TMPRSS9 TESC NFIL3 CD8A DMKN TOMM5 GPT SIRT4 CHERP GCNT7 ANKHD1 PLCH1 HOXB9 CCR4 CHI3L2 BTBD19 TXLNB LIPC HLA-DQB1 OPTN CNFN CALHM3 BCL2L15 L3HYPDH FURIN GAGE12F H4C5 PSMA6 UROC1 MAMDC4 BHLHA15 NPIPB4 NOP2 NPL PRSS27 AARSD1 LAMB3 CBS ZNF25 UBXN11 KANK3 TCN2 TLN2 DDIT4 H1-10 SCUBE3 TSC22D3 BLACAT1 TNNT1 ADCY6 NEIL1 NKX3-2 CCDC85A SUSD3 GNG7 BEX2 NUGGC DNAAF11 RNF224 B3GALT4 AMIGO1 PAX5 CHIC2 LHX3 SOCS7 TBX21 GRIN3A BCL6 CDKN2D CD300LB NFE2 FAM111B LAG3 OMG LSMEM2 XBP1 RYR2 CLU LOXL1 SGPP2 IL4 IRS1 CLNK RFNG CATSPER2 CLIP3 GZMA HES6 CEACAM21 ETNK2 IL31RA GPT2 GPR18 SLFNL1 TLE2 MDN1 CTTN TPM2 CSGALNACT1 TMEM191C VWA7 KLF9 ATP8B1 INHBC SYNGR3 POLR2J2 MIA2 ASPHD2 SPON1 WNT4 ADGRG3 PRR19 GPR150 ULBP1 SLC4A8 FAM53A KIAA0513 HLA-E S100A1 CXCR3 IGF2BP2 DOK4 NPTXR UPK3B NRIP2 CD300A CXXC5 RBP5 TNFRSF10C AMY2B NR5A2 ADM2 RASGRP3 PMM2 TGM5 BRPF3 TNFSF12 WDR73 CDK5RAP3 NCAN TSACC UNC45B P2RX7 TREM1 SYCE2 BBC3 NOTUM ITGB1BP2 LDLRAD3 CCDC17 DDX39B IL2RA SLC26A1 BTD DUSP9 NAPRT LIME1 CCDC42 PIK3C2B CORO2A ITGAD MYCL CERS4 NPIPB13 SAT2 AHNAK YPEL2 RGS9 GLRA3 SLC22A15 LHX6 H3C2 RTEL1 FHIT ESRP1 KDM7A ADAMTS7 RPP21 GGT1 PAQR3 SMARCD3 CD33 C19orf38 SYT5 AGAP6 C2orf92 C20orf144 C22orf23 TIE1 CCNE2 LEPR H2AC25 LEMD1 LYL1 PNMA6A RHOD IL10 CTSL GIMAP4 CAMP SPRY1 FBLL1 NECTIN2 ABHD8 KCNH4 DDX4 REC8 CXCL16 PTGDR2 ZFP92 MAP1LC3B RNF207 CCNG2 TMEM200A SNPH ARL14EPL EGR1 CYP2D6 GPM6B PLEKHG4B FFAR2 PIWIL4 VNN2 IL2 RARRES2 TTYH1 GAB3 MAP1LC3B2 YPEL5 NDRG1 USP54 FGF17 PLAAT3 OGDHL GIMAP1 PIGW PDZD4 TMEM268 KCTD3 GJD3 SKOR1 REEP2 NKTR DOK3 ISG20 NFE2L1 NRGN PSPH SPIN3 IQCN CKB ARL6IP4 TNF PITPNM3 CLEC7A TSSK4 PPP1R16B CHAC1 JMJD7 RSPH9 NPIPB7 HRH2 ID1 GIPC3 PRR22 LTC4S TTLL3 ZNF358 CTH ADRA1D ZNF628 NDUFV2 COPZ2 CDK10 THNSL2 GKAP1 RRP12 SRPK3 WDR27 PILRB SERHL2 ARHGAP8 GNRH2 E2F7 FUBP1 GRAP2 CGB8 RRM2 GPLD1 SOWAHC GPR161 WNT8B NFAM1 HSBP1L1 FAM86B1 TMEM205 SLC6A9 RFLNB ID3 PLEC TAS2R4 HSPA8 ZNF425 MYOF KAT5 SIGLEC6 RBPMS MAT1A MYBBP1A TDRD9 ZBED2 C1QTNF12 CEBPG L3MBTL1 SLC12A8 SLC67A1 UCP1 HCAR2 UHRF1 NCR1 PRSS22 KLHDC7B DMGDH UBR4 PCK2 MYH7 ANXA3 PLPPR3 CABP1 SLC25A43 CBX4 AARS1 ZNF750 YJEFN3 TMEM213 SLC9D1 JAKMIP3 GPR153 PSTPIP2 PRAME SLC5A5 CIMAP2 ANKRD61 SPSB1 INSIG1 PLD4 CEBPD EPHB4 PPP1R3F LZTS1 PFKFB4 LRATD2 ZNF703 LARGE2 SATB1 WDR90 ZNF792 CRLF2 AGO4 DNAJC12 LRRC10B IFNGR2 PROZ CDHR1 MME GJB6 RNF157 DEFA1B CD40LG HBEGF GPR160 PAM16 SIAH1 TNS3 TNNC2 KLRB1 FAM186B NFKBID MISP PTPRS PHRF1 GPSM1 LUC7L WASHC1 ITGAM LMNA LDLRAD2 TPH1 KITLG EDDM13 NFKBIL1 MMP9 NKX2-3 ERLN AKT3 BRSK1 ZNF501 SPINK2 LDB3 FAXDC2 ADSS1 GPR135 PLPPR2 FAM89A LCAT SOCS3 H1-0 ZNF768 DDIT3 SLC29A1 PNPLA8 EMP3 PIM1 HFE TMEM121 MPP7 PKM LY6G5B ZDHHC1 IL6R TMX4 NELL2 SLC43A2 ZNF185 SUSD2 HS3ST3B1 LIAT1 DRD4 RSKR GRIN1 DNAJB9 CARNS1 CCDC57 SCN4A CCDC144A HOPX SPNS1 PECR NPTX1 TJP3 ECM2 MORN4 NATD1 SPDYA TM6SF1 FMN1 SCX TMEM154 DHX9 CGB1 GPR35 TTC7B POLR1G ERN1 SYK NHSL1 CDA CCER2 KLRG2 FLRT1 DAPK2 NHERF2 TFRC RHOBTB1 PCED1B FAAH2 HERPUD1 TAS2R3 CEBPB FPR2 TATDN3 NPIPB3 BMP8A LGALS1 ADTRP N4BP3 CLUH ERVW-1 VSIG1 SNAPC4 MYOM1 JMY HSD17B14 SEZ6L2 WDR62 RCN3 BEX4 OPLAH ISLR BTG1 SRRM2 KCNK9 PDCD6 AKAP14 ARC PNMA2 IL13RA1 CLDN20 PRXL2A TNPO2 SAFB RIMS3 RB1 CYTH3 WNT3 ATXN7 MSH5 NUDT12 TPSB2 SLC48A1 SIRPG FANCA ADM5 IL22 ABHD6 TNFRSF10B AP1S2 SLC16A4 SULT1A3 AFAP1L2 MYO6 COXFA4L2 GIPR MYLK2 CD300C MATR3 EVX1 CALML4 OMD FAM171A2 DIPK1B VEGFA ARHGEF16 MRNIP KLHL24 PINK1 CUEDC1 KCNIP2 TNC PTGFR LHX4 FLNA SHMT2 ATP6V1C2 MYO18A FN3K BCL3 C5AR1 ACE KRTCAP2 FOXB1 STK11IP UBALD2 CYP2D7 ARL4A DCHS1 TMEM132A HMX2 FUT7 GRIP2 INHBE MRPS28 SESN2 DEFA3 MACROH2A2 PPIL2 SGK1 HECA CCDC86 SNX9 OTUD1 BCAM HSPA1B TMEM240 TCERG1 KYAT1 MAN2C1 FCHSD2 MGAM2 IL26 NRTN PNPLA1 HBM GNG13 TP53INP1 EIF4A1 STRADA PTPRO ADRB1 SOX10 HESX1 KCNJ11 NLGN2 AARD MS4A1 PATJ CCDC92 REPS2 EMID1 NPPC TMEM266 CBY2 SPDYE1 SAPCD1 SOS2 NQO1 CERCAM TSPAN33 LYN RAB4A STX3 ITGA6 GAGE12D EGLN2 KLRC2 BATF3 AMH IL3RA PTBP1 CDHR5 IDNK GZMB CHD1L WNT10A RASD1 HS3ST3A1 MYLK4 KLRD1 PYCR3 FOXD3 TPPP CFI HCK UTP20 MMP17 C1orf210 PIPOX PHKG1 LGALS14 EBF4 RBM14-RBM4 GOLGA6L22 LASP1NB TNFRSF9 CST7 LRP10 HOXB8 DOCK6 MFAP4 JDP2 DMRT1 P3H3 SLC8A3 JMJD7-PLA2G4B OR2A42 EME2 TMEM169 TOX2 NOL12 TP53INP2 CD83 ZNF516 CGB2 VWA5A DPP4 CRYGS CTSF NUFIP1 PTPRU KCNMB4 FAM86B2 DDIT4L VSIR SH2D1B KIF21B PCDH12 GCSAM MROH5 CSTA MYADM NCF1 CGRRF1 GPR171 N4BP2L1 TTC39B WBP1L CEND1 SLC7A5 TK2 ZSWIM4 ENPEP MAN1C1 SARS2 GPR55 FBXO32 SPRY4 MAP6 PCBP4 GRIK2 CD5L LRP1 BOLA2-SMG1P6 ATAD3B RGS16 PIF1 ANTXR2 ASB2 NUAK2 LRIF1 MAP1A SLC9B1 PPRC1 LARGE1 SULT1A4 SUN3 SUCNR1 TMEM191B FBXO27 PCDH9 STAR LDHD GPR75 NLGN3 YPEL1 SPATA32 CRACD ARRDC4 POPDC1 RUBCNL MTG1 ABCA4 PRAMEF26 CCPG1 LMTK1 CYP1A1 DHRS2 ACTA2 IGFBP4 DUSP5 YPEL3 C2orf68 LTB4R2 EPX SPOCK1 NUTM2G RETN CFAP44 ATF5 E2F8 METRNL ARTN METTL1 RAB44 ZBTB32 MTURN ZMYND12 SLC34A3 DDX43 STARD10 VLDLR RBM19 KCNS3 SMTNL1 TIFA TBC1D31 CCNG1 SPNS3 KCNJ15 PRSS33 CYBB CD79A STX1A ATL3 PUS7L S100P ESR1 RAB39B TNFRSF10D CPT1B EIF4EBP1 HDAC5 ZFYVE9 ARG2 KLRC3 GRK6 GTF2IRD1 ABCB5 PKHD1 MSS51 TEX14 DDX59 ASPNAT COL6A1 NT5M RAB3D PHGDH CREBRF SYNM IRX5 TGFA RAB43 CMTM8 PRDM15 STC2 HNRNPM RASGRP1 P2RY14 HAUS7 MROH6 CTRB2 FCSK MAP1LC3A SPDYE2B LY9 GAB2 ZFP3 LHFPL5 DENND5B TAGLN MUC6 TXNIP SNN PLEKHA7 SP5 TPST2 ADGRB3 COL9A3 FES POP1 FAM107B GAGE12J HLA-DOB SPDYE2 NR1D2 H4C8 WNT5B HSPA1A TBL1X SLC7A11 SOX15 CGB5 SNTB1 FSCN2 PTAFR IFI44 TAMALIN TMEM151B FOXC1 GPRIN3 PRSS53 ASS1 RPL36A CDK19 CKM RAB3B IL1R1 TIGD3 LPP ATF3 GOLGA8A ABCG1 PLXNB1 SPDYE6 NME9 FZD7 ASPDH GJA1 TGFBI SPDYE5 ENG BCHE WIPI1 DGKG TTN MMRN2 ETV5 EMG1 ZFR2 MYH3 CERK DEFA1 SGSM3

Column: 12943_2021_1437_MOESM3_ESM.xlsx-S5_SNK1_DEGs-Supplementary_Table_5_A_list_of_DEGs_in_DDX3X-depleted_vs_control_SNK1_cells
Genes (372): COL28A1 DRAM1 HNF1B DFFA CFAP44 ZNF174 WDR90 BAG1 RBM41 DNAJC5 ARHGAP32 L3MBTL1 SLC25A43 NRM HYAL2 EMP1 IFT81 CCSER2 IL5 CDKN2C CCDC150 APOL6 DCAF10 REEP3 ZDHHC18 ESRRA KCNMA1 RSPH1 MYO1D ZDHHC7 CCL3 FAM117A CFH BRPF3 FN3K TNFAIP6 BCL7B GTPBP2 C4orf50 TMPRSS11B SERPINE2 IRF2BP2 CFAP70 CDKN1A B3GALT6 ARSA MKI67 TRIM43 GATA2 BCL2L1 NCF2 GOLGA8B PRUNE2 CHAC1 JPH4 FBXW4 ZNF639 UBR4 TTLL3 CCDC159 PPP1R16B PLXDC2 PRDM9 BCL6 B4GALT2 DMWD SLC7A11 IFRD1 ENTHD1 FAM111A SFI1 GPT2 ZNF628 PCK2 KCMF1 ALOX5AP RETREG2 KCND2 MAMDC4 PPARA RXFP1 ATP8A2 STRADB POLR2L LZTS3 SLC35F2 PAQR7 CCL22 AICDA PBX2 ZNF275 PRKCE RHBDD2 FSCN1 ITPRID2 ZDHHC8 LIMA1 ITGAM SLC3A2 CD48 YPEL2 DDX3X NR1D1 ATG16L2 KCTD3 CFL2 IRAK1 ASNS CSF2 SESN2 FLYWCH2 KIAA1958 FANCD2 RITA1 NIM1K LSAMP CDK10 RIMKLA NUMBL PLEKHM2 PDCD6 FOXK2 GRK6 SRPK3 GNA13 AXIN1 KIAA2013 RNF166 TSPAN7 DDIT3 GRAMD1A PSRC1 HOMEZ KIF4A IKBKE GNA15 SLAMF6 GAB3 MAP3K10 SLC7A2 NANOS1 FBXL8 PLD5 CCL17 SETD3 COL6A5 WARS1 CERK ARHGAP33 CCDC148 ADAMTS2 EBI3 PIM3 EML5 HLF CCDC50 PARP6 SPIRE1 ZPR1 CSRNP2 POLR3E MTA1 CRACR2A STAT4 CSNK1E MRNIP CCDC191 CYTH3 IRF2BP1 E2F2 NCAPD2 ATF4 MXD4 REXO4 AVEN ZNF148 PPIL2 MAN2A2 CDK5RAP3 KRCC1 FN1 EFHC1 SESN3 C22orf39 ILRUN PPFIBP1 COXFA4L2 RPL36A BATF PHLDA1 DVL1 TRIAP1 ZNF768 KCNN4 ZNF48 STOX1 THAP4 PLAG1 TRIM8 ZBED4 ORAI1 ITFG2 NAALAD2 ABTB2 KIF24 CCDC88C DOCK8 COL5A2 POLI CIZ1 PPFIA1 JUN MKS1 GAB2 PCNX1 SLC1A4 KLF11 BMAL2 ANKRD16 GATAD2A ZFTA MICALL1 PNMA1 MTMR4 RBM38 SEC31B CEBPB KNL1 DUSP7 NCOA7 KIF3B NFKBIA ZCCHC8 FBXW11 GCNT3 TOPBP1 GSTCD PSAT1 CCNQ MPP2 CRTC3 RBPJL IQGAP3 STAC3 KLF3 MTG1 SDHAF1 ANKRD36B STON1 HIC1 PHF21B PPP1R9B ZZEF1 WBP1L IL27RA FTL USP21 CCDC85B MED26 NBDY SEL1L3 CCL1 ANKRD13A MYCBPAP TSPAN33 TOB2 ADAMDEC1 CPTP DGKD AARS1 NEFH NT5DC2 NFIB RNF19B SLC35C1 ENTR1 INPP4B NRIP1 CES4A NCOR2 RUNX3 RFNG RIN3 ZBTB7A SIAH2 EXT1 TUBE1 SLFN13 C4orf33 GALNT10 TTL CENPF ZNF581 NSD1 LGMN MAP4K4 INHBE RAP2A ENTREP3 CARS1 AP5B1 FCSK FAM193B WDR19 FGF2 CCPG1 KLHDC7B MMP12 CTH PACC1 C21orf91 IRAG2 NCK2 RAPGEF1 ZFPM1 CDYL2 TOMM40 CCDC112 NEDD4L ACKR3 ANKRD36 MYB GARS1 ZNF319 MAP3K2 CENATAC TNIP1 EIF2AK4 CLIP3 AP3D1 PHC1 TNIP2 DNAJC12 SLC10A3 RFLNB RFTN1 TMEM62 AMPD3 INSIG1 BCL2L13 MTHFD2 GBP5 MAPK8IP3 TCF3 TLK2 TIMCC LDLRAD4 OLAH CD96 TDO2 MARS1 FAM111B UBXN6 CAMSAP1 DVL2 HES6 RASGRP3 HCN3 TGIF2 MAP1A CCNYL1 UBXN11 TMEM176B XDH ZNF496 CCDC141 RPS19BP1 PGBD4 SPINDOC EEIG2 POFUT1 IQCN

Column: 12943_2021_1437_MOESM3_ESM.xlsx-S6_Biological_Pathways-Unnamed_5
Genes (19): REL TRIB3 ALDH2 LONP1 NUPR1 NFIL3 STAT3 IL1A FOS NFKBIA EGR2 ATF4 WNT3A TP53 PPARA CTNNB1 STAT4 CD40 TCF7L2
